Paper: PMC13458048
Gene lists read by software from the paper's tables and supplementary files (Rummagene). Names were converted to human gene symbols, whatever the organism studied; row order is not kept.

Column: 44319_2026_832_MOESM6_ESM.xlsx-DMSO_SG_proteome-Gene_names
Genes (1107): ABCE1, ABCF1, ABCF2, ABHD12, ABI1, ABLIM1, ACAD9, ACIN1, ACOT7, ACSL1, ADAR, ADD1, ADISSP, ADPRS, ADRM1, AFAP1, AFF4, AGO2, AGO3, AIP, AK2, AKAP1, AKAP11, AKAP17A, AKAP8, AKR7A2, ALAS1, ALDOA, AMPD2, ANK3, ANKRD17, ANLN, ANP32A, ANXA11, ANXA3, ANXA4, ANXA7, AP3D1, AP5Z1, APBB2, API5, APIP, APOBEC3B, APOBEC3F, ARAP1, ARCN1, ARFGAP1, ARFGAP2, ARHGAP12, ARHGAP29, ARHGAP31, ARHGEF17, ARHGEF2, ARHGEF5, ARID4B, ARIH1, ARK2N, ARL2, ARL6IP5, ARPIN, ARRB2, ARVCF, ASAP1, ASCC1, ATG3, ATOX1, ATP6V1C1, ATP6V1H, ATXN2, ATXN2L, AURKA, AZI2, B3GLCT, BACH1, BAG3, BAG4, BAX, BCAS2, BCCIP, BCL2L1, BCLAF1, BID, BIRC2, BLOC1S2, BLVRB, BMS1, BOD1L1, BOLA1, BOLA2, BPNT1, BRIX1, BSDC1, BUB1B, BUB3, BUD31, C11orf68, C1orf174, C1orf198, C1orf35, C8orf33, C9orf78, CALCOCO1, CAMSAP1, CAMSAP2, CAPG, CAPRIN1, CAPZA1, CAPZA2, CAPZB, CARHSP1, CARS1, CASC3, CASP4, CASP7, CBL, CBS, CBX3, CBX8, CCDC124, CCDC186, CCDC32, CCDC9, CCDC9B, CCNA2, CCNT1, CCS, CCT8, CD2AP, CDC20, CDC37L1, CDC42EP1, CDC73, CDCA2, CDCA8, CDIPT, CDK2, CDK9, CDV3, CELF1, CEP44, CEP97, CERT1, CFAP298, CFL1, CHCHD3, CHEK1, CHERP, CHKA, CHMP4B, CHORDC1, CHRAC1, CIAPIN1, CIBAR1, CIRBP, CISD2, CKAP2, CKAP2L, CKS1B, CLASP1, CLASP2, CLCC1, CLNS1A, CLPB, CLUH, CMAS, CMPK1, CNBP, CNDP2, CNN1, CNN2, CNOT10, CNOT2, CNOT3, CNOT4, COA7, COASY, COL6A1, COL6A3, COMMD9, CORO1C, COTL1, COXFA4, CPOX, CPPED1, CPSF6, CRK, CRKL, CRTC2, CRYAB, CSDE1, CSK, CSRP1, CSRP2, CSTB, CSTF2, CSTF2T, CTPS1, CTSB, CTSC, CTTN, CUEDC1, CWF19L1, CYFIP2, CYRIB, CZIB, DAD1, DAXX, DAZAP1, DBR1, DCPS, DCTD, DCTPP1, DDX17, DDX18, DDX21, DDX42, DDX47, DDX56, DDX6, DEK, DENR, DFFA, DGCR8, DHX15, DHX29, DHX36, DHX37, DHX57, DIMT1, DIP2A, DIS3L2, DKC1, DLGAP4, DLGAP5, DNAAF2, DNAJA1, DNAJC11, DNAJC7, DNAJC9, DNM2, DNMBP, DNMT1, DPH1, DPH2, DRG1, DRG2, DSTN, DTL, DUSP3, DUT, DYRK1A, EDC3, EDRF1, EEF2, EEF2K, EFHD2, EFTUD2, EGFR, EGLN1, EHBP1, EHD1, EIF1AD, EIF2A, EIF2B3, EIF2D, EIF2S1, EIF2S2, EIF3A, EIF3B, EIF3D, EIF3E, EIF3G, EIF3H, EIF3I, EIF3L, EIF3M, EIF4A1, EIF4A2, EIF4A3, EIF4B, EIF4E, EIF4E2, EIF4EBP1, EIF4EBP2, EIF4G1, EIF4G3, EIF4H, EIF5B, ELAVL1, ELOVL1, ENO1, EPS15, EPS8L2, ERAP1, ERH, ERI3, EVPL, EWSR1, EXOSC9, EZHIP, FAF1, FAM111A, FAM114A1, FAM117B, FAM120A, FAM120B, FBXO2, FBXO21, FBXO22, FBXO3, FBXO30, FBXO5, FGF2, FHL1, FHL3, FKBP1A, FKBP5, FMNL3, FMR1, FOSL1, FOXJ3, FOXRED1, FRG1, FRMD4A, FSD1, FUBP1, FUBP3, FUS, FXR1, FXR2, G3BP1, GAK, GAR1, GART, GBE1, GBP1, GCFC2, GCLC, GFER, GFM1, GFPT2, GGA1, GGA2, GGCT, GGNBP2, GIGYF2, GKAP1, GLI2, GLOD4, GLRX, GLRX3, GLYR1, GMPS, GNB1L, GNL1, GNL2, GNPDA1, GNPDA2, GOPC, GPBP1, GPKOW, GRK2, GSDME, GSK3B, GSPT1, GSPT2, GSTP1, GTF2H4, GTSF1, GULP1, GYG1, HABP4, HARS1, HAT1, HAUS8, HBS1L, HCFC1, HDGF, HDHD2, HEBP1, HELZ2, HGS, HK1, HLA-C, HMGCL, HMMR, HMOX2, HNRNPA2B1, HNRNPA3, HNRNPAB, HNRNPD, HNRNPDL, HNRNPF, HNRNPH3, HNRNPK, HNRNPL, HNRNPR, HNRNPU, HNRNPUL1, HNRNPUL2, HP1BP3, HPRT1, HPS4, HSDL1, HSPA12A, HSPA12B, HSPA8, HSPB8, HSPD1, HSPH1, HTATSF1, IDE, IFIT3, IGBP1, IGF2BP1, IGF2BP2, IGF2BP3, IL18, ILF3, IMPDH1, INPP4A, INPP4B, IREB2, ISG20, ITPA, JUNB, KATNA1, KATNBL1, KCTD17, KCTD5, KDM2A, KDM3A, KHDRBS1, KHDRBS3, KHSRP, KIAA1217, KIAA1671, KIF1B, KIF1C, KIF22, KIF23, KIF2A, KIF2C, KIF3A, KIF3B, KIFAP3, KIFC1, KPNA1, KYAT3, LAMB3, LARP1, LARP4, LARP4B, LARP6, LARP7, LASP1, LBR, LCMT1, LCP1, LEMD3, LGALS3, LGALS8, LIFR, LIMCH1, LIMD1, LIMK1, LMNA, LMNB2, LPP, LPXN, LRSAM1, LSM12, LSM14A, LSM14B, LSM2, LSM3, LSM4, LSM5, LSM6, LSM8, LTN1, LTV1, LUC7L3, LYPLA1, LYSMD2, MACO1, MAGEA4, MAGEB2, MAGEC1, MAGT1, MAP1S, MAP2K1, MAP2K3, MAP3K20, MAP4, MAP7D1, MAP7D3, MAPK1, MAPK1IP1L, MAPK8, MAPKAPK2, MAPKAPK3, MAPRE1, MASTL, MAT2B, MAVS, MAZ, MBNL1, MBNL2, MCM2, MCM4, MCMBP, MCRIP1, MCRIP2, MDC1, MDH1, MED15, MED4, MEF2D, MEPCE, METAP2, MEX3C, MFHAS1, MGME1, MICALL2, MICU1, MIDEAS, MIEN1, MIF, MKI67, MKRN2, MOCS2, MOV10, MPG, MRE11, MRGBP, MRTFB, MSI1, MSI2, MT-ND1, MTAP, MTMR9, MTPN, MTREX, MTUS1, MYCBP, MYLK, NAA10, NAA30, NAA35, NAA40, NAA50, NAF1, NAMPT, NAP1L1, NAP1L4, NAPG, NARS1, NARS2, NASP, NCBP1, NCBP2, NCDN, NCK1, NCOR2, NDC80, NDE1, NDRG1, NECAP1, NECAP2, NEDD1, NEDD4L, NEK9, NELFE, NFIC, NFKB1, NFKB2, NFKBIB, NFKBIE, NFX1, NHERF2, NHLRC2, NIFK, NIPBL, NKRF, NMD3, NMT1, NOAZFP, NOLC1, NOP16, NOSIP, NPM1, NPM3, NRDC, NSFL1C, NSRP1, NSUN5, NT5C2, NT5DC1, NTPCR, NUBP1, NUBP2, NUDCD1, NUDCD2, NUDT16L1, NUDT21, NUDT3, NUDT9, NUF2, NUFIP2, NUMBL, NUP153, OARD1, OAS3, ODF2, OGA, OGT, OIP5, OSBPL10, OSBPL9, OSGEP, OTUB1, OTUD4, OTUD5, OTUD6B, OTUD7B, OTULIN, PABPC4, PAFAH1B2, PAK2, PANX1, PAPSS1, PARG, PARN, PARP1, PARP10, PARP14, PATL1, PAWR, PBDC1, PBK, PCBP1, PCBP2, PCLAF, PCNA, PDAP1, PDCD4, PDCD5, PDCD6, PDCD6IP, PDE5A, PDIA5, PDLIM5, PEA15, PEF1, PELO, PEPD, PEX1, PFDN2, PFDN4, PFKL, PFN1, PGAM5, PGD, PGK1, PGP, PGPEP1, PHF3, PHF6, PHPT1, PI4KB, PICALM, PIN1, PIP4K2C, PITPNB, PKN1, PLAA, PLIN2, PLK1, PLPBP, PM20D2, PMM2, POC1A, POLA2, POLD2, POLDIP3, POLE3, POLR2D, PPA1, PPAN, PPIL4, PPIP5K2, PPP1R10, PPP1R13L, PPP2R3A, PPP4R1, PPT1, PQBP1, PRAG1, PRC1, PRDX1, PRDX5, PRDX6, PREP, PRKAA1, PRKAA2, PRKAB1, PRKAG1, PRKCD, PRMT1, PRMT3, PRPF19, PRPF38B, PRPF40A, PRPSAP2, PRR36, PRRC2A, PRRC2B, PRRC2C, PSMD3, PSME3IP1, PSMF1, PSMG1, PTBP1, PTBP3, PTDSS1, PTGR2, PTK2, PTPN11, PTPN12, PTPN2, PTPN23, PUF60, PUM1, PUM2, PURA, PURB, PXN, PYGB, PYM1, QKI, QTRT2, R3HCC1L, R3HDM1, RAB11FIP1, RAB31, RAB32, RAB3IP, RABGGTB, RABL6, RACGAP1, RACK1, RAD18, RAD23B, RAE1, RALGAPA2, RAMAC, RAN, RANBP1, RANBP3, RAPH1, RASSF2, RBFA, RBM10, RBM12, RBM17, RBM22, RBM25, RBM26, RBM3, RBM6, RBM8A, RBMS1, RBMS2, RBMS3, RBMX, RBPMS2, RC3H1, RC3H2, RCC2, REL, RELA, RELB, REXO2, RFTN1, RHOT2, RIF1, RIMOC1, RIOK2, RIOX2, RIPK2, RIPOR1, RLIG1, RMND1, RNF114, RNF169, RNF2, RNF214, RNF220, RNF25, RNH1, RNMT, RNPS1, RPA1, RPA2, RPA3, RPIA, RPL12, RPL14, RPL18, RPL22, RPL30, RPL35, RPL35A, RPL36A, RPL4, RPL6, RPN1, RPS10, RPS13, RPS16, RPS17, RPS18, RPS25, RPS3A, RPS4X, RPS5, RPS8, RPSA, RRM2, RRP1, RRP12, RRP15, RSBN1, RSL1D1, RTF2, RWDD4, SACK1G, SAFB, SAP30, SART1, SASS6, SAV1, SCAF11, SCRN1, SCYL1, SDCBP, SEC11A, SEC23B, SEC24B, SEC24C, SECISBP2, SEH1L, SERBP1, SERPINB6, SETDB1, SF1, SF3A2, SF3A3, SF3B1, SF3B2, SF3B4, SFPQ, SH3GL1, SH3GLB2, SHC1, SHROOM2, SHTN1, SIK2, SIK3, SIN3A, SIRT1, SKA1, SKA2, SKA3, SKP1, SLAIN2, SLC25A13, SLC25A22, SLC41A3, SLC4A1AP, SMAD2, SMAD4, SMC3, SMCHD1, SMG1, SMG6, SMG7, SMNDC1, SMS, SNAP29, SND1, SNRPC, SNRPD1, SNRPE, SNRPF, SNUPN, SNW1, SNX12, SNX16, SNX5, SNX8, SNX9, SOAT1, SORBS3, SOX9, SPART, SPATS2, SPATS2L, SPCS1, SPCS2, SPCS3, SPICE1, SPNS1, SPR, SQSTM1, SRA1, SRGAP2, SRI, SRPK1, SRPRA, SRPRB, SRRM2, SRSF1, SRSF10, SRSF11, SRSF3, SRSF6, SS18, STAM2, STAMBPL1, STARD7, STAT3, STAT6, STAU1, STK3, STRAP, STT3B, SUFU, SUGT1, SUPT5H, SVIL, SYNCRIP, SYNJ1, SYNJ2, TAB1, TACC1, TACC2, TACC3, TAF15, TAGLN, TAGLN2, TANK, TAOK2, TAP1, TAPBP, TAX1BP1, TBC1D10B, TBC1D15, TBCA, TBK1, TBXT, TCEA1, TCHH, TCOF1, TDP2, TDRD3, TECPR1, TFCP2, TFG, THEM6, THOC2, THRAP3, THUMPD1, THUMPD3, TIA1, TIAL1, TIPRL, TJAP1, TJP2, TMF1, TMPO, TNIK, TNPO1, TNPO2, TNRC6A, TNRC6B, TOE1, TOM1, TOMM40, TOP3B, TPD52L2, TPX2, TRAF2, TRAFD1, TRAP1, TRAPPC3, TRIM21, TRIM25, TRIM26, TRIM56, TRIR, TRMT1, TRMT10C, TRMT11, TSC1, TSC2, TSG101, TSLIG3A, TSN, TSNAX, TSPYL5, TSR2, TTC1, TTC4, TTPAL, TUT4, TUT7, TXLNA, TXLNG, TXN, TXNDC12, TXNDC9, TXNL1, TXNRD1, TYMS, U2AF2, U2SURP, UBA3, UBAP2, UBAP2L, UBE2I, UBE2L3, UBE2L6, UBE2Q1, UBE2V1, UBFD1, UBLCP1, UBXN4, UBXN7, UCK2, UFC1, UFD1, UMAD1, UPF1, UPF2, UPF3A, UPF3B, UPP1, USP10, USP14, USP16, USP42, USP48, USP5, USP7, USP8, VAPA, VAPB, VBP1, VCL, VDAC1, VDAC2, VPS28, VPS37B, VPS4B, WAC, WASF1, WASF2, WASL, WBP11, WDR45B, WDR47, WNK3, WRAP53, XPNPEP1, XPO5, XRN2, YAP1, YBX1, YBX3, YRDC, YTHDF1, YTHDF2, YTHDF3, YWHAG, ZC2HC1A, ZC3H13, ZC3H14, ZC3H15, ZC3H7B, ZC3HAV1, ZCCHC3, ZCCHC8, ZFR, ZFYVE16, ZFYVE19, ZNF207, ZNF217, ZNF283, ZNF384, ZNF598, ZNF608, ZNF622, ZPR1, ZRANB2, ZYX
